Paper: PMC5851307
Gene lists read by software from the paper's tables and supplementary files (Rummagene). Names were converted to human gene symbols, whatever the organism studied; row order is not kept.

Column: 12989_2018_Article_249.nxml--Unnamed_0
Caption: development of the inflammatory cascade in allergic asthma. Ten cytokines and chemokines (IL-4, IL-5, IL-1**3**)  Cytokines and chemokines in BALF (pg/ml)IL-4IL-5IL-13IL-6IL-10KCMCP-1
Genes (7): CALCA, CCL2, IL10, IL13, IL4, IL5, IL6
